Paper: PMC11375337
Gene lists read by software from the paper's tables and supplementary files (Rummagene). Names were converted to human gene symbols, whatever the organism studied; row order is not kept.

Column: sfae243.nxml-Table_1-Target
Genes (5): C5, MASP2, CFB, CFD, CD38
